Paper: PMC11894803 (part 1 of 2)
Gene lists read by software from the paper's tables and supplementary files (Rummagene). Names were converted to human gene symbols, whatever the organism studied; row order is not kept.

Column: ai_etal_supplementaltables_v10_bbaf093.xlsx-Supplemental_Table_B-Unnamed_3
Genes (405): EPSTI1, HLA-A, MYL2, MARCO, VAMP8, RNASEL, MVP, U2AF1, HMBS, DBF4, CCT3, REEP6, BCL2L2, ADAM19, GPX1, CD9, IER3, KATNB1, POLE3, MMP14, RAB4A, NEUROG3, AREG, FXN, MMP2, NET1, ERCC2, EGR3, GSTO1, PRDX2, NFKB1, CBR1, ARTN, PGM1, FAS, SLC6A6, DDX18, IRF9, HS3ST1, PCSK9, KIF2C, CA12, IRS4, CFB, CTSB, CDC25A, DHRS7B, COL8A2, ALDOC, EPHX1, PPARG, TRAF1, GPD2, DCP2, SPTA1, MYB, MCM4, PLOD3, SLC25A17, ECD, CD81, RHOB, HSPA1A, PROS1, GATA1, LYAR, DLG4, HEY1, RAPGEF6, LDLR, RAD21, GINS3, TCL1A, FN1, AKT3, CSNK2A2, TRIB3, PTPN6, CYP17A1, F2R, PIK3R3, VAMP4, SEC24D, JAK2, ATF3, NFKBIE, IMP3, AP3S1, ARFGEF2, MYH2, ACTG1, HSPH1, CSRNP2, CCNA2, PPP1R15A, CAT, ECH1, SRI, TACR3, DCC, SNRPD1, TGFB1, SLC7A1, ACSL1, HMGN2, HES1, SLC26A2, IL3RA, PXMP2, INHBB, KLK11, IL1B, SORBS1, ADIPOQ, CSTF2, NHP2, ADAM9, LAMP2, CDKN2AIP, ANKRA2, CD96, MSH2, SLC12A2, STAG3, EIF2S1, NUDT4, ERP29, RAD23B, SLC20A1, SEMA3C, SS18, CD37, NFYC, PHYH, PEX7, LCK, RFC4, FBP2, DECR1, GPR65, HEY2, DHCR24, MICB, APOBEC3G, CALR, KRT18, SHC1, CPM, CXCL6, NDUFA2, CES1, IL1R1, PGM3, POLE4, REEP1, ITGAV, BCL2, ATP8B1, XRCC3, APAF1, MEF2D, PNMT, IFIT2, BHLHE40, GDNF, NTHL1, MRPS30, FGF2, CLIC3, IFIH1, ALAD, BCAP31, LIFR, IDH3G, RSL1D1, TRIM14, JUNB, NPTXR, MGST3, HBEGF, DKC1, EPS8L2, SMAD2, HLA-DMA, MAD2L1, SHROOM2, SCARF1, CDH15, FADS2, CAV1, PRSS23, LSM2, FBXO4, NGF, SAMD9L, MXD3, ZMIZ1, JAM3, LRP1, IFNG, RPS14, GP1BA, ST3GAL5, ENO1, ACSS2, TIMP1, COPA, CTBP1, ANG, NUPR1, BID, BLVRB, CD276, CXCL11, NUMB, TATDN2, PRKCH, NUSAP1, CDO1, ADRM1, RHOF, OSMR, IFI30, TNFSF11, NELFCD, ATP6V0E1, ATP6V1C1, KDM4B, SUPV3L1, HKDC1, SORD, TLR1, PRDM2, CD74, NDUFC2, PEX6, MYL12A, PLK4, CCND1, PRB3, GPX3, PTEN, IL2RG, THBS2, HR, BTG1, NOP14, FOXO3, GPRC5C, KRT8, SORBS2, ADAM23, IGF1, IFI44L, YIPF6, SIAH2, PDAP1, C2, TCEA1, LYN, PELI1, KIF2A, TSPAN7, HS6ST2, PHLDA2, ROCK1, UGT2B17, FSCN1, CADM2, PGAM2, MAPK1, RPS6KA2, NQO1, MAF, IFI35, NBL1, ACTA2, ETF1, IRF1, FLII, MYO1C, SQLE, RGS16, AADAT, TUBA3C, RPL6, HNRNPC, CMBL, TNFRSF18, PCOLCE2, HPGD, NCOR2, IL13RA2, MAP2K3, DYRK3, HSPD1, GJA5, SPTB, RAPGEFL1, PRC1, LIG1, GLRX, TAP1, COX11, HAO2, CPQ, ENO2, TOB1, IMPA2, PCYT2, POLD3, TIMM8B, HSPB2, AIFM3, ACSM1, CXCL9, SNAPC4, DHRS7, EFNA5, GTF2H3, FAM162A, BLCAP, TTR, CD38, PFKL, AURKA, IL10, HK2, POLR3G, KCND1, ST3GAL6, THBS1, MSRB2, CCNA1, NOP2, SMC6, PSMA1, APOD, LIPE, PC, ARL3, GLUL, ACADVL, COL3A1, MARK4, PREP, DLG1, NDST1, TSC1, DAD1, IL6, KIF5B, COX6B1, IL18, CDK1, CBLB, APLNR, CLTB, PMEPA1, PCDH1, ETS1, TNFRSF9, RGS4, POLR2C, NPHS1, LAMTOR5, TOP2A, DNAJB1, CHST1, DDX39A, ALDH1A1, ABHD6, FZD7, KRT19, ATG10, F10, ARPP19, CCNE1, IL2RB, NIN, MYD88, MMP8, NARF, POLR3K, CHST12, SERPINE1, NRP1, PGK1, MID1, PSMA4, ACTN2, MDH1, STX4, TGFBR3, DGKG, PSMC3, CRLF1, IL7, GPR19, PTPN11, GAL, NDUFB1, IL18R1, ALDOB, UBE2D1

Column: ai_etal_supplementaltables_v10_bbaf093.xlsx-Supplemental_Table_B-Unnamed_4
Genes (402): NDUFS4, GCLM, NDRG1, NT5E, CPE, FEN1, F10, COPE, POLE4, TIAM1, RNF19B, SDC4, MCM5, CD28, NFKBIA, ELP4, TCF7L1, MVK, WASF1, NAT1, SYNJ2, FUT4, MAP7, CISH, EBP, ERMAP, WWTR1, RNF213, CCL5, PMAIP1, CBX3, PGM1, GRPEL1, MALL, FGFR3, CEBPG, CDK4, CXCL10, IGFBP7, IL6, BCAT1, S100A1, CCNG1, MTHFD2, ACKR3, ARHGEF6, FPR1, DDIT3, LAPTM5, PTTG1, SAT1, SCARB1, PTK2, SCNN1A, SERBP1, ADIPOR2, CFLAR, FGF22, CYP8B1, RCHY1, APOM, SC5D, IL18RAP, AHCY, ABCC5, KIF5B, DCBLD2, DHCR24, COX7A1, EDC4, KIF20A, TNFRSF9, SLC1A5, TNFAIP3, B4GALT2, CDH13, HLA-DRA, PPP2R1B, HSPE1, CD247, NSDHL, GCKR, MVB12A, HBEGF, DIO2, DMRT1, F5, DHRS1, PIM1, C1S, INSM1, PRNP, ICAM1, MAP3K6, ANKH, RMDN3, PYGM, ADORA2B, TTC39A, TAS2R4, CLDN9, HMGCL, NDUFB7, CCL7, IDH3A, PTPRE, PAM, PRMT2, SOX3, PRKAR2A, GPNMB, CD40, SLC38A2, CCL17, PDK3, ABHD2, LRIG1, NMI, CTSE, SAP30, CCL4, EFNA3, BHLHE40, ATP2A2, ITSN1, SH3BGR, DCC, KIF22, GCDH, XPOT, AEN, LDLR, SORBS3, MCCC2, ABL1, CAST, ITK, SSH2, KCNIP2, CPAP, NEGR1, POLR2A, CXCL2, SRPX, PICALM, SPTBN1, SFPQ, SRSF3, DLGAP5, UAP1, CAPN3, CKAP5, SLCO1A2, CANT1, RETSAT, NAA11, MMP3, LAMC1, GSPT1, NF1, BIK, AMIGO1, IFT88, PLOD2, DNMT1, APOC1, C1QBP, CXXC1, SERPINE1, DYNC1H1, ISCU, PSAT1, OLFM1, APRT, LRRC8C, FTL, HSD17B10, MYOT, OGFR, SNRPA1, EGFR, FASLG, LAMB3, MYC, SLC22A5, CTSF, HSPA4, CDKN2C, SLC7A11, TAF1C, SLC23A2, OGDH, CYB5B, CTH, ABCA1, ALCAM, RFC4, PCP4, FKBP1B, RALBP1, YBX2, MASP2, FGL2, TNIP1, SPC25, F3, SQSTM1, GPX3, CYB5A, CA2, ANGPT1, ANGPTL4, TNNI3, LTA4H, ORC6, PLEK, PARP14, GALK1, BIRC3, GAPDHS, L3MBTL4, NTM, LY6E, TPBG, TNFRSF1B, RBX1, HDAC5, BNIP3L, ALDH1A1, JAK2, PRC1, TMEM158, SRPK1, IL18BP, TMEM9B, EIF4E3, CFB, B4GALT5, PRKCA, CD80, PLVAP, TFPI, PDGFRB, REG1A, CSF1, CLU, HSPA9, FLNB, CXCL9, SUPV3L1, RIPK1, BDH2, EDN2, ATP6V1D, GPX4, RASAL2, PSMB3, CDKN1C, JAG1, ACACA, WNT1, HNRNPU, EXT1, SPEG, CADM1, GAD1, ATL2, TXN, AKR1B10, COL5A1, SSRP1, LIF, COX6C, NDUFS2, IMMT, APP, GCH1, TLR6, MAN1A1, KAZN, RDH11, DCTPP1, CLEC5A, UROD, GSTZ1, TUBB2A, PHEX, XRCC6, PFKL, MAP4K1, SRGN, PDIA6, RRM2, IL4R, CXCL1, CLDN15, MAGI2, C1QA, SERPINA1, PEX11B, THBS3, APOA1, IER5, KLHDC8A, AFF1, TRIM14, ADAM2, ANXA1, KPNB1, SEC31A, OMD, HCCS, PPM1D, CCND2, CMPK2, FAS, ALDH1A3, XPO1, ATRN, RPS9, VLDLR, TGFBI, FKBP5, PLOD1, CDK1, SMC4, FGF16, MAP3K8, ITGA5, DNM1L, TNFRSF1A, GAL, RAD21, HEBP1, ITGB1, ARHGDIA, IRAK1, MEST, CLASP1, RTP4, CDA, MRPS11, HPRT1, NFIL3, PPP1R15B, LOX, ARG2, DCUN1D1, ITGA9, DUSP2, PEX13, PFKM, EIF2AK1, PFN2, SLC25A1, ALAS2, ZNF277, AK1, PDK2, UQCRC1, IRF7, TMBIM6, TACC3, TPD52, COX5A, BMPR1B, ALB, PSMC4, BIRC5, STAG1, SPP1, ITGB1BP2, ID2, PROS1, MEP1B, RET, ABCD2, CD36, MGLL, MYL12B, MDH2, PRMT3, TPH1, SLC24A3, RBBP8, ADCYAP1, KIF4A, ROS1, UBC, TNFRSF21, SNAP91, ARHGDIG, PIGQ, ALDOB, ATP2A1, GBE1, PLCB4, ENO2, CSF2RB, GSTM1, CBS, CTSC

Column: ai_etal_supplementaltables_v10_bbaf093.xlsx-Supplemental_Table_B-Unnamed_5
Genes (402): ATP1B1, ITGB5, SLC2A3, ESR2, NFKB1, NPY1R, ANXA1, ISG15, DLST, MTX2, CXCL11, IRF7, FMO1, CDH13, CBR1, IDO1, MADCAM1, NR1H4, PTPN2, CXCL12, SKP2, ZC3H12A, ABHD2, CPT2, MPHOSPH10, HAO1, STIP1, CKB, RRAD, MTA1, STAG1, NDRG1, TIMP2, PFKFB3, MSRA, LTA, PUS1, PRF1, RGN, S100A13, MAFF, PREX1, SGK1, PNP, FKBP14, MLYCD, BARD1, JAK2, NF1, AVPR1A, SLIT3, KLKB1, POLD3, TSPAN13, MTRR, PSMD9, GTF2B, LHX9, CAP2, SCARB1, CASP1, TP53, SNRPB, CDON, FADS1, SLC37A4, RNPS1, CHCHD10, IFI44, IRS2, GPC3, DHCR7, BCL10, LRPPRC, SLC2A1, INMT, B4GALT4, ATP6AP1, IL10RA, EDF1, JUNB, BHLHE40, PRKCG, ADCY1, COL6A1, DRAM1, MEST, HPRT1, CCNT1, TAF13, BLVRB, MRPL11, IL2RG, HERC6, LATS2, PSEN2, ANP32E, RAD51C, TRAFD1, CDC42EP1, ANTXR2, HTR7, LCAT, NQO1, EDN1, MMP7, PIF1, XPNPEP1, NT5E, DSC3, PIAS1, MPI, TSG101, AKT1, RETN, STX12, SST, TRAF1, BRS3, NAP1L1, PCLO, LONP1, SPAG4, SNN, ADAM10, HNRNPU, CD209, HMOX1, PCSK2, PRKAR2A, LDHA, DDIT3, LLGL2, DNAJC3, MMP14, CPOX, SPTAN1, CHRNG, PLOD1, STAT1, POLA2, CYP4B1, SOCS1, ECM2, VWF, STAT3, ADAM17, REEP1, DPEP3, EXT2, SLC6A6, GRHPR, LRIG1, ATP6V1H, ANKZF1, MAP3K7, AK1, TP53INP2, ACP1, SULT1A1, ABR, NUDT21, CCR4, CYP1A2, CTNNB1, CYP39A1, COL5A3, VDAC2, PURA, IL1A, PCP4, ETV5, FETUB, TACR3, CA2, VCAM1, PRDX1, PTP4A3, IFNGR1, NUP153, PDLIM5, YWHAE, SCGB1A1, HELZ2, CDC42BPA, ITIH3, IGFBP4, SAP30, HDAC2, DDX25, ACAA1, ZW10, TCP11, IFRD1, CXCR4, DEF6, ADRA2B, IFI30, TPD52L1, CUL1, OSM, TXN, ENTPD7, ABCB7, GCNT2, F2RL1, SLC6A8, CDSN, LAD1, DDX21, LLGL1, ACAT2, ODC1, LPL, ATOX1, PLXNB2, RPS6, TIMM9, POLR3GL, SLC11A2, VNN1, SLC27A2, KLF1, NOP2, ACO2, CCNK, ACTA1, RPL9, COG2, GNAS, PAN2, ABCB4, TMCC2, CDC45, EPB42, COL6A2, SDHC, GNGT1, KLRK1, NUP205, CXCL10, MAP2K3, HBEGF, KIF18B, ISCA1, COL5A2, IRF4, PAOX, RASA2, CCL7, ELN, PA2G4, CYBB, FGFR1, KLK3, WNT16, G3BP1, BTRC, INSIG1, SCD, ATAD2, EIF4E, MCM6, VLDLR, NDUFAF4, NOP56, SFN, EWSR1, IKZF1, SLC25A10, MAP7, VCAN, RREB1, GPAM, CLDN11, NPY5R, IRAK4, TNFRSF4, CDKN1B, ABCD3, GNB2, F7, HPGD, RELA, MX1, SLC2A6, CKM, RABGAP1L, IGFBP3, CCNA1, ETFDH, IDH1, POLR2H, XIAP, FNTA, GMPS, TLR3, LBR, EMP1, PLCL1, CSRP1, FOSB, COX7B, ANXA13, NAB2, TENM2, FADS2, COL7A1, PLOD2, MAGIX, CD70, C1S, EIF1, PLAUR, EHD1, EPHB4, MYBBP1A, NUMA1, GUCY2D, XPO7, BPGM, RETSAT, XPC, HLA-DMA, CNBP, ZC3H14, PPP1R15A, IL17RA, RABIF, AMOT, PF4, PTX3, INHBB, MRPL35, BAG1, ADD3, IFNG, AMFR, CYB5B, TM7SF2, REL, IL6, PTPN1, SLC27A1, MTHFR, SOD2, ARPP21, SFRP1, ETS1, RAN, CTF1, MEP1A, MTHFD2, KLHL24, CDH1, FASLG, ATF3, MSMB, PFN1, ADAMTS1, TIAM1, MOCOS, MEFV, PENK, DLG1, CNTFR, TOR1AIP2, OAZ3, TNFRSF8, SPHK1, NDUFS8, KIT, GART, MCM5, XBP1, C3AR1, TNFRSF11B, AKT1S1, SLC20A1, IMMT, SAT1, LAMP3, SULT2B1, MTRF1, SH2B3, HES1, LCK, PGK1, SYNCRIP, NR3C1, PTGS2, PTPN11, RAD23B, PSMB9, ASF1B, HDDC2, LGMN, STS, BCL6, ZNF365, NDUFAB1, THNSL2

Column: ai_etal_supplementaltables_v10_bbaf093.xlsx-Supplemental_Table_B-Unnamed_6
Genes (398): HMGB2, SLC35B1, SWAP70, SECTM1, EIF3D, SF3A3, CYFIP2, WEE1, ATP2B4, TNNI1, CD74, P4HA1, PDLIM3, YWHAE, CAP2, CACNA1H, PMEPA1, ATP6V1F, CDC42SE2, GPI, LPAR1, IL4R, GCNT2, CYP2E1, SNN, TST, CTSC, SLC1A4, KDELR3, AURKB, VEGFA, ITGB3, UPF1, SRM, VCAM1, IL27RA, NMT1, SH3BGRL2, CD86, SLC39A6, GLRX5, EGFR, FARP1, CDH2, ATP2C1, CACNG1, USP8, AGPAT3, SSRP1, TNFRSF21, DNMBP, HSPA5, COQ9, IL17RB, HSD17B14, IL32, SERPINA5, CPT2, RPL22, LHPP, NFKBIB, KAT2B, RRAD, PDHA1, CD55, CD160, RIPK2, PAX4, MBL2, YWHAH, ITIH1, RANBP1, RBM14, PRDX5, ABCD3, SMAD1, ADAM10, IL18, MOSPD1, TFRC, HEXA, RNF19A, KCNN1, GNE, NCBP2, EZR, ATP1B3, LIF, TNFAIP6, AK2, TYMS, PSMB10, CXCL1, SHROOM1, LDHA, SLC5A6, SLC35B2, ATXN1, KDM6B, FOSB, MTF2, RABEP1, CDKN2B, CAV1, FDX1, FLNC, NFX1, ELOVL5, DLGAP5, COL15A1, TPI1, PTGER3, MPC1, KIF1B, ETFDH, RB1, EPB41L3, CAMK2B, SDAD1, SDHC, CDKN3, RETSAT, OAS2, WNT5A, UGP2, ICAM1, CAMK4, TMEM176B, GINS4, APBB2, IL1A, GYPC, CD38, GBF1, GYS1, RAB31, PGR, CCL11, GPR3, CD4, ADIG, TGIF1, CCT6A, C3, SOCS1, GRPEL1, PSEN2, GDE1, PIK3R3, HERPUD1, RPTOR, GNAI2, RRP12, AFG3L2, TBK1, ALDH3B1, CLDN19, MMP9, TNFSF9, HSP90B1, CENPF, KIF2C, MAGEE1, PNRC1, CASP8, MFHAS1, MST1, MYH11, PRLR, CENPN, RFC4, SDC2, MYLK, PTPRR, GSTM3, SRXN1, MLYCD, CTCF, NCOA3, SURF1, ACAT1, IRS2, RAD23A, SLC30A3, PSEN1, ELANE, TNFSF15, GSTM2, IDH1, ZAP70, SEMA4D, CCL5, PEX26, PTCD2, UQCR10, MYBL1, LY6E, TUBA4A, ZMAT3, PTAFR, IGFBP2, MARK3, IL6, PDE4DIP, GNG12, KLF4, PRODH, TFDP1, CLDN4, FOS, GPD1L, LPIN1, C5, IL4, DHX58, CASP6, PDP1, DBI, ARHGAP5, RALA, SCD, APEX1, IL7R, BLVRA, DTX2, FKBP4, DHCR7, GEMIN4, TTPA, SYT13, CRYAB, CCRL2, SYBU, PTPRJ, ERCC5, TALDO1, HDGF, NAMPT, DHX15, SMPDL3A, NADSYN1, TNNC1, VDAC3, SPAG5, TSC2, BCAR1, NPY4R, LAMP2, DVL2, MCM7, HIBCH, ATF3, ARAF, AR, GADD45A, PIAS3, FADS2, USP1, MCM2, PPAN, MCM3, MAP3K7, SDHB, BMPR2, CFP, TRA2B, KLF6, MYL9, PTGER4, AREG, DCP1A, APP, SUCLA2, PSMA3, ELL2, CASP3, BUB3, MMP14, NKX3-1, VDAC1, PDCD4, TRAFD1, SLC46A3, DPYSL4, CLEC4A, MAPT, CYP51A1, CDKN1A, MMP10, CPQ, RYR1, ANG, BCKDHB, SLC2A1, RPS12, CA12, CRABP1, CPEB3, NME4, BNIP3, PHF7, ZNRF4, LCK, ALDH7A1, TGM2, USO1, PEX14, CRMP1, TPM3, SLA, TGFB1, LCP2, MAP1S, NUP93, WFS1, IGF1R, LRP1, PFKP, PRSS36, SGCE, TMED2, TXNRD1, MYL4, KCNA3, CITED2, YRDC, ISG20, SULT2B1, DUSP5, CD44, SAT1, LAMB3, ACVR2A, TXNIP, BMPR1B, COX6C, LUC7L3, PRKCA, CORO1A, EPHA2, CSNK1D, TGFBR1, COX7A2, S100A13, CR2, CYP11B2, FGL2, TRIM29, NOTCH2, ABCB9, CASP9, PSMA2, IRF4, PSMB8, RAN, GALE, PHTF2, DUSP6, MYC, BMP2, LMAN1, MGP, CLDN5, SPARC, DCBLD2, NF2, F2, PNP, BHLHE40, ARF6, PDK4, PTPN14, MFAP5, REV3L, IL1R2, EIF2S1, C6orf47, ATP6V1D, AXIN2, CDH3, APOA1, PGK2, OLR1, AGL, PMP22, EZH2, CDC27, PSMD12, GCLC, CBL, PXN, MFSD6, RASA1, ABCA5, RHCE, CMKLR1, DHCR24, ZYX

Column: ai_etal_supplementaltables_v10_bbaf093.xlsx-Supplemental_Table_B-Unnamed_7
Genes (410): GSR, BMP1, HMGB3, CHPF2, TTC39B, IGF2R, JAK1, TAT, ACADL, SCHIP1, CLDN8, TNF, SLC25A6, ABCB1, ITGA4, GOSR2, SERPINE1, TAPBP, SIPA1L1, RPL34, SLAMF1, LCP2, ATP2A2, SOD3, NFIB, EIF3B, ECM1, BTG1, KALRN, TPRKB, TRIM26, RARA, AGXT, ATP6V1H, BNIP3L, KYNU, GRM8, TDO2, PPP1CA, RAD1, GAPDHS, ABI1, DBF4, COL16A1, SLC7A5, SLC29A2, NDUFB8, PDLIM5, DYNLT3, PHB2, TJP1, SIAH2, PRRX1, PDCD4, MXRA5, RB1, RRP8, TMEM100, POSTN, XRCC5, STAT1, ABCA9, POLH, NPM1, NCBP2, ST3GAL4, SOCS2, PGAM2, NDUFB3, GPC1, IFIT3, CSF1, FOXJ2, FZD5, SLC30A1, CDK4, ADCY2, HLA-A, TGM1, SLC37A1, SMAD3, ADAR, NOG, LALBA, RPL36, POLD2, KIF15, NKX6-1, PRPF3, NR4A1, SOX9, MYL4, ADH4, DDX10, PGK1, TFAP2C, GPX3, BLVRB, UNC13B, IKBKB, RAPGEF5, HMGCS2, MYOM1, SLC30A10, E2F3, CACNA1H, IDUA, TUBD1, GALNT1, DPP4, GP9, JUN, MAST4, TRA2B, TRIB2, NPHP1, PDLIM7, PGD, OLFM1, FSHB, CMTR1, FDPS, DSC2, HMOX1, CDK1, UQCRH, LMNA, ICOS, AP2S1, IL2RB, CTNNB1, ARRB2, MRTO4, EGR3, VPS45, POP7, PEX12, AK4, ADH7, CFHR2, KRT4, ITGAM, KCNJ8, BARD1, PRKCE, ABCD1, EDIL3, HMGCR, MT3, SGMS2, KLK1, SLC27A2, BCAT1, CD14, PEX14, CCND2, FXYD1, F8, HLA-DQA1, RBL1, SYNE1, XPO1, ANXA9, TUBA4A, PHF5A, PHKA2, VLDLR, NPR2, LATS1, SPHK1, GLS2, DIO1, PAFAH1B1, CCL2, ME1, FGG, KCNN4, MAPKAP1, GSG1, SMS, GEM, MRPL34, NCBP1, KIF5C, LFNG, MYH10, SNX14, PLAU, CTHRC1, SH2B2, CDC42BPA, RPS3, BMP6, ACTN4, LAT2, NOTCH1, IFIT1, BRCA1, SLC24A3, QDPR, YWHAH, RAP1GDS1, ARL4A, KHSRP, HNRNPA2B1, TPBG, TNNI3, CNTROB, PTGER2, TAP1, IRS2, DPYSL2, B4GALT1, SERPINB8, TMEM164, COLGALT1, SLC16A3, TNFAIP6, CRIP2, TOP2A, CFB, PLOD2, HLA-G, PSME3, CNP, APOD, TES, CD69, IL10RA, RRP9, TFCP2L1, FBLN2, GLIPR2, EXT1, HSPE1, ARID5B, TGIF2, KLK2, CDH11, IL15RA, CP, TLE1, HEXIM1, PHLDA3, SIRT6, MAP2K3, RPL18, CHFR, PLCB2, AP3B1, SSR3, TNPO2, SLC16A7, TM7SF2, VCPIP1, HSPB8, RPA2, SRSF7, HYOU1, RPN1, STC1, CEP57, MIF, POLR1D, CIRSR, ARFGAP1, AK3, RFC1, ATOX1, COX17, ESPL1, MYH7, ENPP1, SUPT5H, UROD, GAD1, CLTC, TSPAN13, CASQ2, PIM1, PLAG1, TNP1, MPPED2, PLAGL1, ITGB4, NCOA4, ACTR2, CNTRL, USP16, EED, TM4SF1, AGO4, GADD45A, TFDP1, SYNCRIP, SDC3, TGFB1, ACOT2, NDUFAB1, MAOB, LPCAT3, CD83, TBC1D30, SAMM50, CLPS, SLC19A2, RASA1, ACVR2A, RBBP8, PTGS2, UQCRQ, KRT15, HNF1A, IL6ST, BIRC2, WASL, PRKCA, MICB, EOMES, ADIPOR2, IDH3B, UQCR10, ATP6V1B1, PRSS3, COX4I1, RETSAT, NIP7, SOD1, RHCG, LPL, EGFR, FYN, SIRT1, NQO1, CD302, SELL, IDS, ERCC3, ICOSLG, CEP192, PAK4, SYNPO, SDHC, GYPE, RPA1, ICA1, IFNGR1, LEFTY2, LOXL2, LSR, ACSL1, BAG3, VPREB1, ARPP19, TSPO2, COL12A1, ICAM4, PNP, RIPK2, PLAT, DDX39A, ACADS, AURKA, APLP2, IL1R1, SLC25A4, WNT5A, CDH1, ALDH9A1, ECI2, GPX4, ISG20, DRAM2, SCP2, HEY2, FBLN1, NCAPD2, EGR1, ACADSB, GBP4, SEC14L2, EIF5, PARVA, LMNB1, TUBB2A, GALK2, DES, CXCL13, PLCG1, WSB1, IRF2, CDC14B, CD8A, SRSF6, EIF3D, CASP4, PPM1G, MYBPC3, AQP9, CCL25, IFI27, PAPSS2, GPANK1, PLA2G7, CADM1, STMN1, TOR1B, IDI1, APP, RPS6KA3

Column: ai_etal_supplementaltables_v10_bbaf093.xlsx-Supplemental_Table_B-Unnamed_8
Genes (403): TMPRSS2, RPS6KA2, IDI1, HLA-B, JUP, PFN1, IGSF3, SLC35B2, SLC22A4, NCAN, SERTAD3, TAPBP, PSEN1, CPT1A, CNDP2, ME2, GCNT1, CEBPB, TNS1, FAH, NDUFV2, NMT1, FKBP4, HLA-C, NDUFA9, MMP10, IL2, IGSF6, CCND2, NELFE, RGS16, BMF, RBPMS, HSPA1L, PSMA4, HLA-DQA1, FCER1G, SGK1, LTB, PTGES, TRIB3, ELF4, HSD11B1, PTH1R, CHST2, PIK3R5, PLAC1, ITGB8, G6PC2, NFKBIA, SHE, DIAPH3, NT5C3A, GOLGA4, POR, PDCD1, CDKN1A, CCNB2, WDR1, IL1R1, DTNA, BNIP3L, POSTN, PDZK1, POLD1, CYP26B1, IL9R, ATF3, FASN, NFASC, EXOSC10, ORM1, ACADM, CASP7, LAS1L, FGA, UGDH, SURF1, MGAT1, POLR2F, PLK3, PWP1, FOXC2, MFN2, TACC3, CTPS1, IFNGR1, RELA, PAX4, MAD2L1, FUCA1, STX4, NCK1, AGPAT4, GSTT2, HMMR, SLIT2, GALNT3, KRT18, HDLBP, CBR4, INCENP, PLXNB2, TSPAN5, CLIC1, CETN2, DPYSL3, TFPI2, PGAM2, TOP2A, SERPING1, SIDT1, COL17A1, RAB31, IFRD1, EGR3, BCAP31, RALB, MRPS12, MIOS, IL12RB2, HSPB1, MAML2, GPR183, CDH1, TGM2, ZC2HC1C, ENO1, DUSP1, PEX19, CSF3, GSN, ARHGDIA, TCHH, CLN5, WWC1, ACE, POLE, POLA1, PTS, ELOVL5, YWHAB, HAGH, LAMC2, CIDEA, WASF2, TUBA4A, TUBGCP5, SH3BP5, APC, RTP4, AHSP, PNPLA8, DDX18, HELZ2, LY6E, PLCB1, USP1, ID2, FGF9, TMEM8B, CLVS1, TLE4, GPD1, CRAT, YIF1A, ETV4, TSPAN8, TWSG1, GPC1, EGR2, TPM4, CHPT1, BIN1, KIF1B, CXCL10, CCND1, MYO9B, BHLHE40, PHGDH, ABCB1, IFITM3, MAP3K8, SNX9, MSX1, LTBR, MVD, MAOA, NCAPH2, FDX1, IRF1, CD44, HOXB9, SLC25A3, PLSCR1, IRF7, SGCD, GINS2, ZW10, FHL2, OAS1, MCM6, PLAUR, KCNH1, PEX6, NR4A2, ARID5B, NEK2, LMAN1, BTG2, MAK, KAT2A, ECSIT, IER3, ABCA3, CDC6, CUL4A, SLC25A4, HOXC10, VIP, FASTKD4, XCL1, FABP4, BRMS1L, TFF3, CLN8, FGF2, MERTK, MAL, CD8B, PEX11A, HADHB, CSF2RA, CCL20, SDCBP, NEK7, JAGN1, ABCG4, SPR, DMD, DTYMK, RETSAT, E2F2, B4GALT1, SCP2, GSK3B, BRCA1, LDHB, ASB13, ESYT1, CPOX, ENPP2, PKIA, NPM1, SPARCL1, TDRD7, BASP1, EIF2AK2, DDIT4, PDGFRB, PSMB9, PHB2, CEP72, JAG1, KLF4, STMN1, CAB39L, SERPINA6, CDK2, GREB1, IGFBP2, MRPS18B, UPK3B, IRF8, PF4, TRIP13, PDS5B, HOOK3, ABCA2, HNRNPU, DLG1, GCLC, IL10RA, F11, ALOX15, ODF2, GADD45B, KRT13, EMP3, RPS6KA5, BRAF, CLU, ANGPTL3, PEG3, ATP6V0C, FAS, EIF4EBP1, KCNH2, MAP3K7, ZBTB16, MMP9, TPM1, STEAP3, MAP4K2, RBP4, TFRC, FDFT1, TNNI2, GAMT, PSMA2, DGCR8, PCK1, TNIP2, SERPINE2, TFB2M, NUP50, MRPL23, EPHX1, DLD, TNFAIP8, GPR18, PRKCD, TOMM40, CD3E, TUFM, CROT, RAF1, ENO2, STK39, STOM, PRAF2, GGA2, COL11A1, KIFC3, MAST3, TNNT1, ZBP1, CD274, F3, CD1D, SYNGR2, PLK2, SLC19A1, RBBP7, RBM38, MGLL, HSPD1, AKAP13, PC, PAXIP1, GJA1, GTF2H1, NDST3, ACACA, NFKBIZ, SBNO2, KLK7, LYN, SLC35A3, SNRPG, PTEN, FOXO3, IFI30, HNRNPD, STAT4, RABGAP1, AKT1, UBE2D3, DHRS2, SSB, CD9, ACAA1, MTOR, MYL3, UQCR11, DLK2, FOXO1, APLP1, ITGB2, ABCB6, DCTN1, AURKA, TNFSF10, CBX1, TGFB2, MPZL1, IFIT2, NFE2L1, PIK3CA, CALML5, VEGFA, RORA, UQCRFS1, CCL24, CAPN2, CFH, MTHFD2L, PDGFB, CD46, TGFBI, ETS2, MYH9, ERCC3

Column: ai_etal_supplementaltables_v10_bbaf093.xlsx-Supplemental_Table_B-Unnamed_9
Genes (403): SCG5, NPC1, ASB7, AMMECR1, AKT2, GPC4, FZD4, KRT31, RAC2, IL2RB, CDK2, ALAS1, SNTB1, ITPK1, NFAT5, AURKA, HLA-F, MYH3, CDA, HTRA2, RFC1, RDH11, ITGB1BP1, CD82, BRPF3, HNF4A, ACSL3, DGAT1, BTG1, SOWAHC, KAT2A, RAC1, CHRNG, ANKH, MAP4K3, PMM2, GSN, SLA, MXI1, SDC2, IL1B, FBN2, FOSL1, TUBGCP2, IL3RA, CCND3, PMM1, EPHX2, CDCP1, GUSB, NFE2, ARFGEF1, NR1H4, TAGLN, CDKN3, LGALS3, PEMT, RAD51C, ABLIM1, PLAUR, TNFAIP2, SSPN, CHKA, CDKN2B, CANT1, PPP1R2, ITPA, MMP15, ERBB3, FN1, TRAK2, SRI, PPM1A, RPS10, MYBBP1A, TMBIM6, PHYH, ADRA1B, CHEK1, PDLIM3, TIMP3, HBD, KIF11, KYNU, ZBTB17, OVOL2, ITGB3, RNF4, ENO2, EFHC1, CCL2, CKAP4, KCNMB2, DTNB, GNAI1, SLC30A3, TRIM28, NUP205, OPN3, HAS2, PCBD1, SUPT4H1, G3BP1, BDNF, SDHD, S100A4, AK4, CLPB, IRF9, LDB3, XYLT2, TMED10, SLPI, CCNO, EIF4E, LAMC2, AKT1, NCF4, SLC6A8, WWP1, BUB1B, RAPGEF3, BCAM, TSPO, EFNA5, CLDN7, CCDC28A, CFTR, NRXN2, BARD1, MAL2, EIF3A, WDR90, IDH3G, GPD2, IFIT1, ACAT2, KLK10, CUL1, CANX, NOLC1, RAD51AP1, TRAIP, PTGES, SULT2B1, ACOX1, GAPDHS, MYD88, ATXN1, HOPX, CACYBP, ECH1, APOC2, ILF3, FOSL2, MAPRE1, RASA1, PSMB10, WNT2, SDCBP, TGFB2, IRF1, ALDH3A1, BIN1, RNASEH2A, GLRX, CTSB, AKAP1, PMEPA1, DOCK2, MYOG, PARP2, RHOG, NCK1, YWHAG, CYP7B1, SYTL2, RRM2B, CTSV, CCL13, VLDLR, TSPAN1, DUSP6, RAP2B, ALDOA, EGF, CASP8, ADA, VCAN, SCAMP3, FASLG, EGR3, GCH1, LAP3, TPX2, CD3G, ID3, F8, EIF2AK2, NUDT11, HS2ST1, LRPAP1, CLDN16, RUVBL2, CXCL6, MCEE, PSMD8, NFS1, IFIT2, ADAM9, PEX11A, GABARAPL2, PCNA, ST14, PREB, HIF1A, CASP2, IL15RA, UROS, NDRG1, AMD1, ELOVL3, SMARCC1, IFNB1, NABP1, TAPBP, LCLAT1, POU2F1, KLK8, FKBP5, SYT11, DYNLT3, MAP3K8, STARD4, CS, NASP, CASP9, LUM, SIAH1, ADCY9, ZBTB10, MAPT, SKI, ELOVL5, PSME1, CDC25A, CTSO, TRAF2, GFRA1, MSH5, BLVRA, CSF1, TNFAIP8, GSTM3, PLAU, CA6, ATP7A, EIF4A2, ABCB6, GPHN, VIPR1, ACRBP, MAFF, GPX7, ANXA9, MB, EFNA1, SELP, BAX, JUN, ATP6V0D1, DNAJB9, PNP, IAPP, BPGM, INHBA, LAMA3, POP4, DDB2, TKTL1, CD2, EFNA3, PRDX4, MYCN, VWF, PABPC4, SSTR4, CEL, IPO7, IGFBP3, EXOSC7, NKX6-1, NDUFC1, ANGPTL4, SMPX, DDT, ABHD4, CDKN1C, CHAF1A, PKLR, TXNRD1, GNPAT, MDM2, MRPL15, IL12RB1, GSK3B, ISOC1, TSG101, NKIRAS1, ESPL1, RTN1, CYFIP1, SEC61A1, MKNK2, GTF2F1, IL4R, NDST2, CXCL12, GLDC, ELF1, AIMP2, MX2, ACHE, CCP110, TYR, SLC26A2, COCH, PTHLH, SCAF8, G6PD, CENPE, CHST8, LYSMD2, DCAF10, STAT1, RHOT2, COX7C, STK25, SLC7A11, SPI1, FAH, SDC3, PARP14, TTK, SFN, GMPPB, CDC25B, EPB41, CD59, HTR1B, RACGAP1, CDKN1A, EIF4A1, MT1E, NDUFA5, SORD, HSD11B1, PPT1, NR1D2, GABARAPL1, CTSH, ANXA10, GNL3, ERCC5, ABCA4, CLSTN3, NOD2, BCR, TCIRG1, MED24, HMGCS1, HSPA4L, RTN4RL1, SP110, PML, ICAM1, PGS1, LAMC1, PAPSS2, PGAM1, CD44, TNFSF10, FBLN5, DUT, TGM2, NR3C2, MYL9, RAB1A, NCAM1, MGST3, IDH2, SPARC, PFKFB3, ARF1, PIK3R5, PRIM1, RAB27A, SLC25A11, ADAM8, ITIH1, BIRC5, BUB1, DR1

Column: ai_etal_supplementaltables_v10_bbaf093.xlsx-Supplemental_Table_B-Unnamed_10
Genes (403): JUP, THY1, PSMA3, GNA14, SQSTM1, EIF4A1, EPB41L2, ACTG2, RAB40C, HNF4A, RPA3, ATF4, IDH2, CALR, TNP2, TGFB2, NFKB1, ADAM12, WASL, ALDOA, ESPL1, TMEM176A, BDNF, PRG2, EPSTI1, KLF6, TXNIP, IFNGR2, NANP, IRF1, FZD8, FASN, IRF8, MUC1, EHD1, GTF2F1, BST2, ARF1, IL6, ISCU, PSMB5, TEX15, PLK2, DMC1, MTMR10, LEP, BMPR2, F2, KRT5, LUM, SRC, KCNK5, TJP3, DLG4, HDAC6, GMPR2, GLCE, HSPA2, GSTK1, PDK1, IGFBP3, PPARA, NRIP2, ICAM1, MYBL2, CDH13, TNFRSF12A, HCCS, KNTC1, JAK2, SMAD6, ITGA3, G6PD, MYL7, CIDEA, ADCY6, BIK, ASS1, SULT2B1, CCL22, CTTN, RCL1, VBP1, ATOH8, CLIC3, BCL2, ADORA2B, CXCL10, NDP, WNK4, LRRC15, VAV2, CELSR1, PDGFB, XPC, TES, TDO2, INSIG1, NAV2, TLR8, F12, MCL1, SRSF1, GADD45A, ID2, PTGES3, UCK1, ISG20, HSPB8, BCL2L13, GCLM, PEF1, SMTN, TIMELESS, ARFGEF1, B3GNT3, BAK1, ATP6V1C1, NINJ1, EGFR, UBA7, PEX2, PARP2, XPNPEP1, NTRK3, KLK10, GOT2, TNFSF10, E2F8, ITGA6, RIT1, PIK3CG, NCOA6, P2RX7, GNG11, CYP7A1, CLP1, ADH5, IGF1R, HACL1, ITSN1, ERRFI1, TIPARP, ABCG4, MPC2, STXBP1, PSMC4, MGMT, RHOD, MXI1, MMP13, ACADM, SLC6A9, CHRNB1, SLC22A12, PDHB, EFNA1, AIFM1, AP3S1, SMURF2, SUCLG1, DEPDC1, NUPR1, SNX2, ID1, LBR, APOC3, SCARB1, FDPS, EDN2, TNF, TPD52L1, ACOT8, MATN2, MNAT1, CBFA2T3, RSAD2, ABCE1, XBP1, AURKA, PRMT5, DUSP1, MARCKS, CDKN1A, SYCP1, CSF2RA, MET, SLC27A5, IL6ST, TBK1, CCL7, TNFRSF1A, IL12B, CCNF, MAPK12, SRSF2, PPP3R1, TAP2, EEF1B2, DHCR24, KHNYN, PA2G4, CTSV, FADS1, GM2A, AKAP10, HSD17B10, ADAM17, KIF2C, PEMT, AR, BANK1, CYP4F11, SORBS1, USP11, ABI3BP, SPPL2A, LY75, TLX1, LPIN2, TAL1, CLNS1A, IFITM1, CHST2, FEZ1, ELOVL6, SAR1B, CPT1A, SPCS1, OPHN1, WIPI1, MMP8, GNMT, PFKP, COPZ2, CTSC, GEM, GPX4, SQLE, CHEK1, PDLIM5, RPS3A, CCT4, IGF2R, YKT6, PVALB, SPP1, MAP3K1, NR1I2, FZD1, NFIL3, LTBP1, NPFFR2, IKBKG, ACKR3, ETFA, NOTCH1, ITGAV, CA1, ARL2BP, JAG2, RHOB, HMGA1, NDUFV1, COPB2, TANK, BPHL, MYO1C, C1S, MCM2, PRDX5, AOC3, MBOAT2, GADD45G, EZH2, PTPN2, PLK1, HR, CD47, PGLS, PIM1, AP2M1, MAPK13, ACSL5, SLIT1, NOLC1, SGMS1, CDC42, CREBBP, BATF2, RRM2, TSC22D1, RETSAT, NOL8, RABGAP1L, PTCD3, EPB41, EIF3J, DCTN4, ALDH1A1, NOD1, UCP2, GNL3, RASAL2, ECHS1, RHOG, AMIGO2, AGRN, CDKAL1, ITIH1, TCHH, KLF4, PKD1, PDCD2L, ALAD, PRKAA2, MDH2, C3, CAMK1D, PPFIA4, TTR, PTCH1, GNG2, AFF1, IGFBP6, ITGBL1, ARL4A, CDH8, LHX2, RELB, VPS4B, SLC23A2, DGKA, COL4A2, KIF20B, CXCL1, DLG5, SC5D, REEP5, SCG3, TPST1, SP1, PYGM, SLC12A2, IFI44L, PBK, TRIM5, SCG2, MYH9, KRT1, ZFP36, NOC4L, PTPRE, CSF2, ASL, IL13, EDEM1, FBL, SRPRB, SHOX2, PHYH, TNFAIP3, UROS, CD80, ERCC1, BMPR1A, EVL, AHR, IMPDH2, FCER1G, BTG2, CD40, PCDHB1, HRAS, CYP2C18, PSMG1, PLG, SPHK1, APH1A, SLBP, RASGRP1, SLC6A3, CROT, DNAJB4, VEGFB, RRP12, FOS, NDUFA5, ELMOD3, IFNGR1, TNFSF9, GSR, SH2B1, CXCL9, PAICS, SEC61A1, SLC2A5, CPEB2, SUV39H1, AHNAK, TNFRSF21, CHPT1, ILF3

Column: ai_etal_supplementaltables_v10_bbaf093.xlsx-Supplemental_Table_B-Unnamed_11
Genes (403): IFI30, FABP5, PRIM2, C1QA, P4HA2, M6PR, IL11, LSM1, HOMER2, LPIN2, AIMP2, CAT, NDUFS6, PRDM1, YBX2, NMUR1, PSMA6, MXD1, DNAJB9, GLMN, PTEN, CD40, NEK7, FABP3, L1CAM, SLC25A1, LMNB1, IFNGR2, ECT2, PRKACA, ITGB3, RAB34, SFMBT1, CRAT, DCT, VNN1, NFE2L2, HMGCS1, RHOF, COMT, NEDD9, CIDEA, FCGR1A, AQP9, GNAI3, MIF, KPNA2, HADH, TGFBR3, RANBP10, ITGA2, CCL5, NMI, TIMP3, SCN8A, CBX8, COL1A1, MKI67, MMP14, ATF3, ACVR1B, RPL39L, TFAP2B, MAP2K6, TGFB1, FABP1, EPHB2, SERPINA10, MCM3, AMD1, TIMM13, CX3CL1, VIM, NOP56, SLC2A3, POLL, CLDN8, SLC16A1, AFAP1L2, TGFBI, ABCA8, CCNL1, MED13L, MRAP, HK2, EMP1, SLC25A28, PLK1, AP2B1, USP15, UPP1, IL15RA, ABCC5, METTL3, SF3B3, TMPRSS3, SHE, EZH2, FEN1, SLC25A38, SNRPD1, CD2, CDO1, THY1, IGFBP2, ELOVL5, RHOT2, LRP10, DCX, VLDLR, RFC2, IL17RB, PHKG2, HMBS, HBB, BUB1, CXCL6, DDIT4, APOBEC3F, PDCD4, ACTN4, SCNN1A, ECHS1, TFCP2L1, SLC25A10, CTSZ, UNC119, OXTR, GUSB, SKP1, HSD3B1, GCLM, CDA, KLF2, COL5A2, NFIL3, HMGCR, PTGDS, USP11, ACTC1, NDUFA1, ACAA1, TFRC, PA2G4, ST8SIA4, MYO15A, PDE4B, NCK1, CDC6, DAB2, TAP1, TH, PES1, IL33R, VPS4B, IL4R, GPX2, FOXO4, GAD2, ACOX2, BCL6, PSMA7, DCPS, RAD52, MAPK1, TRIM25, IDH3B, PMM1, RHOBTB3, CYP1A1, RXRG, PFKFB1, IL13RA1, PC, TPBG, GCH1, IRF7, CDK2, MYH7, CGRRF1, KATNA1, ADD3, PRP4K, SSR1, VAPA, HRC, RAP1GAP, PKP3, CXCL3, RASGRP1, CYP4A11, MRPL23, PRRX1, ATP2B1, CD86, SOX10, B4GALT1, TFF1, CR1, CDC25A, INHBA, SRM, DNAJB8, LSM7, ITIH4, DHCR7, IFNAR1, MYD88, HLA-G, ASNS, PTBP2, CCND1, IL12B, TNNC1, CTSD, UPB1, HTR1D, CACNA1A, ZC2HC1C, PLEK2, ZFP36, MTHFD1, NEK2, PLG, CYCS, ICAM4, GABBR1, OLR1, IRF4, CDK9, BTG3, IER2, CXCR4, SLIT2, DLL1, IL5, RASA2, PGM1, USP18, PMAIP1, TIMM17A, PTGER3, POLR2D, MEF2A, KLF4, PDE6G, RHOB, KLC1, ACOX1, CTSB, HINT1, KLK8, CFD, NOTCH2, VPS28, PPIA, FGGY, IL7, MBL2, PDLIM1, F11, SPCS3, CACNA1F, PRCP, ETF1, EEF1E1, ZNF707, PLEK, GBP2, SLC35D1, GZMA, MSN, FAS, KIF3C, F9, S100A9, SQLE, CCNA2, HDAC2, SCG3, BPHL, MEF2C, CALCR, CHRNA5, SLC1A1, C8G, HADHB, C4BPB, FAM162A, ECI2, GABARAPL1, CBX5, NPTX2, MCM2, ORC2, PSMB2, SERPINB6, COMP, ANXA2, TPI1, EXO1, RDH16, TMED2, KIF15, SUN2, SOCS1, NR1I2, MYC, PLK4, BAZ2A, IGF1R, IL18, PIPOX, SLC29A1, RAD50, EFEMP1, PEX13, CDK1, ITGB2, ANPEP, GOSR2, SESN1, PDK3, CHST4, APOL6, UFM1, GTF3C5, HIPK2, LAMP3, NUDT19, MARCKS, SLC29A2, EXOSC8, COL4A2, TMEM97, EGFR, BAIAP2, WDR74, UBE2C, LGALS3, SERPINA1, OPN3, DENND5A, GP9, MMP1, PREB, SPTBN1, RCAN1, SDHC, MAPK14, SLC7A1, PSME2, COL6A3, STIL, ABCD2, SNCA, SRP9, SDC1, CANX, BTBD3, GJA1, ACVR1, FGL2, ZNF292, DAP, SDHB, CNIH2, EDEM1, SOCS3, MMP11, CAB39, LTF, E2F1, PROCR, SELENBP1, SRSF1, ARHGAP29, SERPINA5, SATB1, INPP5F, TMPO, SRC, NDUFS1, PDZK1, MMP9, NCS1, CD44, PFN1, ABCA1, LTC4S, BTG2, COL16A1, PTPN6, ATP7A, ANXA5, ENO3, PNN, DDX39A, PTS, SCD, INPPL1, AKR1A1, NDC80

Column: ai_etal_supplementaltables_v10_bbaf093.xlsx-Supplemental_Table_B-Unnamed_12
Genes (400): RAB17, MREG, NMU, CLCN3, VDAC3, P2RX4, CDK5R1, SLC1A5, ECH1, SLC35D1, BEST1, TSKU, CASP4, CCND1, SOD1, ENDOD1, TMEM176B, SLC2A8, FLNA, CASP1, CYLD, CLCF1, ALDH9A1, TGFBR3, KYNU, RPE, RSAD2, ITGA2, FARP1, EIF4G1, RPA1, DLST, XIAP, GPER1, DDX21, ARID4A, UBE2I, GMPPA, PAM, ISCU, TUBGCP3, PLSCR1, DCTPP1, PDK1, GAPDH, GMPS, PDX1, TGFBI, COL3A1, ELF3, CAD, A2M, MAP2K5, ARL6IP1, ORC6, ALS2, PA2G4, CEP250, G3BP2, SMC2, INSL5, GDA, SERPINE1, COL1A1, KCNMA1, PRDM4, OSGIN1, PPIA, OASL, ATP6V0B, SRSF2, GYS1, ACTA1, PIKFYVE, MYBPH, ALYREF, ACLY, NXT1, PCNA, SLC7A5, GPR183, AP2M1, ADSL, POLR1C, MAP3K11, OAS3, SPRR3, CTSO, NNT, ANK1, B4GALNT2, PRDX5, ODF1, AXL, ATP4A, KCNIP3, KLHDC3, GRWD1, CH25H, SGCA, EIF1B, PTPN21, PABPC1, PDGFRB, CDKN1A, TRIM10, ITGB1, RALGDS, SPC24, CENPM, MIOX, HSPA9, CSK, BCAR3, IRF7, AVPR1A, CELSR2, CD99, SDF2L1, SIRT2, TLR1, CAPN9, LCK, EPHA2, CXCR3, COX10, HIBCH, COQ3, GCLC, JAG1, GPC3, TRAF1, BMP2, RABIF, GRHPR, NBN, APEX1, GABRA3, WNT5B, IL13, SCG3, ELOVL2, AREG, SLC22A1, BCL11B, SIGMAR1, SNRPD2, PTPRC, GSTK1, CCL22, BTG2, PLAT, MVP, DHX58, ABCC8, CAPG, GJB3, BRF2, ATF5, ACSL5, PLA2G12A, TGM2, EPHX2, NOTCH2, DLC1, MCM7, GOT2, F2, CYP39A1, GJA1, MAP4K1, FANCC, MYLK, TF, SNAP25, TSPYL2, SLC22A5, CTSL, MKNK1, WRAP73, TRIB1, NOTCH4, GP1BA, MVD, RRAS, NRP1, CNN3, PNO1, ZFP36L1, BOLA2, BST2, BATF3, PDGFA, POLG2, ZBTB10, MMD, DDX4, HNRNPA1, TUBG1, SLC25A20, IDUA, IL2RG, CLU, IL12B, ALDOA, PTK2, KIF22, CALU, NUMA1, RUNX1, PAX3, IL10, HELLS, NOL3, SRP19, HCLS1, PFKP, CDADC1, REG1A, FUT8, UQCR11, CX3CL1, IL7, THY1, COX8A, ARHGEF12, LCP2, BDKRB1, HNRNPA3, PLG, NAGK, AQP3, RAB14, ARF4, SDC4, PMVK, MYL1, PAPOLB, CLDN3, ABCA1, ALDH6A1, CDK1, WRN, CXCL1, PER1, ISOC1, ICOSLG, HDAC5, SERPINA3, ACTC1, FBN1, ACAA2, P2RY4, ASNS, TK1, TMPO, CD14, PDLIM4, UBE2L6, CD47, S100A4, HSD3B7, IFITM3, PLXNB1, PIK3CB, ATP6AP1, NAPA, PRPS1, IKZF2, COPS5, TNFRSF9, PCBP1, P2RX6, WDR33, FGF17, LPAR1, PPARG, NLRP3, LAMA1, UBE2S, SF3A1, GZMA, SNX24, LYN, HEYL, ARG1, PRKCD, ALDH8A1, THRB, TGIF1, TLE3, ADIPOR1, GLO1, PRKAR2B, FGFR3, IKZF4, RPL3L, COL4A1, NOTCH1, ADAD1, NOD1, CISH, CD59, CFB, MLF1, CYP51A1, PLAC8, RNH1, CYTH2, TPST2, HOMER2, NCOA3, PTRH2, EXOSC1, CDKN2C, TMPRSS6, FDXR, CENPE, KLF3, FBXO34, FOSL2, IFNGR2, NDUFB4, TXNL4A, IRF5, ADD1, NOP56, SEC14L1, TAF6, FBXO5, PRNP, CKMT2, SLC7A2, EXOSC4, TMEM97, PPP1CA, TSC2, EBI3, AK2, DLAT, RETN, INHBA, C4BPB, HSDL2, AQP9, OPTN, BPNT1, PPP2CB, NCK2, SPEG, F13A1, IL6ST, LY96, E2F2, UBA2, CHEK2, B4GALT7, CUL1, LUM, CSAD, IDE, CDK6, TOB1, PIK3R5, SPARC, DFFA, HES6, PPM1D, PKP1, IP6K1, NOP16, MDK, MYC, BCAT1, IL2RA, LAMA4, RNF11, POLR2J, HSPA4L, NSDHL, CD9, BMP1, FLOT2, FHL1, BTG3, FGF13, KRT17, IGF2, LEFTY2, TSSK2, EMP2, TBCD, MTIF2, ITGA7, IRF1, SCG5, EIF4G3, PSMC6, DNTT, HIPK2
